Paper: PMC10262558
Source: Rummagene, which extracts columns of genes from supplementary tables. Genes are given as human symbols even where the study used another organism, and not in the table's order.

Column: 12958_2023_Article_1103.pdf-1-Groups
Genes (9): PRKCA HRH2 CAMK2D HRH1 CAMK2G KCNMA1 KCNMB1 ACTB CACNA1C
